Source: Rummagene, which extracts columns of genes from supplementary tables. Genes are given as human symbols even where the study used another organism, and not in the table's order.

Genes (8): AJUBA AXIN2 CHGA CLU GCG IL17RB NR3C2 PLK1
Column: CMMM2022-9408839.nxml--Genes
Caption: P value, and this ensured that we could obtain a more suitable risk model (**Table 2**)  Results of multivariate COX regressionCHGACLUPLK1AXIN2NR3C2IL17RBGCGAJUBA

Paper: PMC9578894
